Paper: PMC5188427
Source: Rummagene, which extracts columns of genes from supplementary tables. Genes are given as human symbols even where the study used another organism, and not in the table's order.

Column: nutrients-08-00772.nxml--Gene
Caption: four weeks of washout (p < 0.0001 and p = 0.02 vs. baseline, respectively) (**Table 3**)  The effect of Se supplementation on fasting plasma glucose concentration, HbA1c levels and gene expression. Data for all study subjects (n = 76)BaselineFPG (mg/dL)HbA1c (%)INSRADIPOR1ADIPOR2LEPRLDHAPDHAPDHBHIF1AHIF1ANMYC
Genes (15): ADIPOQ, ADIPOR1, ADIPOR2, GCG, GCGR, HIF1A, HIF1AN, INS, INSR, LDHA, LEP, LEPR, MYC, PDHA1, PDHB

Column: nutrients-08-00772.nxml--Marker
Genes (9): ADIPOR1, ADIPOR2, HIF1A, HIF1AN, INSR, LDHA, LEPR, PDHA1, PDHB

Column: nutrients-08-00772-s001.docx-0-Marker; nutrients-08-00772-s001.docx-1-Gene
Caption: Click here for additional data file
Genes (10): ADIPOR1, ADIPOR2, HIF1A, HIF1AN, INSR, LDHA, LEPR, MYC, PDHA1, PDHB
